Paper: PMC9052150
Source: Rummagene, which extracts columns of genes from supplementary tables. Genes are given as human symbols even where the study used another organism, and not in the table's order.

Column: main.nxml--Gene
Caption: to 198 nonsynonymous mutations and 153 copy number alterations in the SCLC component (Supplementary **Table 1**)  Result of WES of Adenocarcinoma and SCLC ComponentsEGFRTP53FAM83EEYSPKD1L1MUC17VIMZNF502OTOL1PARP8STAG3KLF10MUC6OR5L2AKAP3TMEM117GUPR1NOS1IRX6SCRN2LRRC3PAS D1
Genes (20): SCRN2 VIM MUC17 PARP8 STAG3 MUC6 LRRC3 TMEM117 IRX6 PKD1L1 EYS KLF10 AKAP3 OTOL1 OR5L2 SACK1E EGFR ZNF502 NOS1 TP53

Column: mmc2.xlsx-詳細-gene
Caption: Supplementary Table.1
Genes (271): PCNX3 FAM9C OR5L2 MAGEB2 SOS1 HYOU1 CAPN6 VBP1 ROBO3 KIF13B PDLIM7 MIF4GD ATF6 STK24 KCNAB2 EPGN DMRT2 TRIP10 MIER2 PPP1R26 CABYR PCDHB9 RAVER2 SCRN2 CHST15 SRSF9 GPR4 CARS1 LDHAL6A TTN HPSE2 SCNN1B ATP8B3 FMNL2 PAFAH1B2 FLG GIMAP2 ALDH1L1 CDHR1 TNRC18 TNK1 HERC1 GPR26 CACNA1E SLK EMILIN1 TMPRSS6 IHO1 GCGR ARHGAP29 SORBS2 AHNAK PASD1 LHFPL1 SYNGAP1 TMEM117 ZNF729 STAG3 AHNAK2 RAP2A STOML2 SELENOS RNF34 MBD3L1 PNPLA3 PHF20 ZNF841 IRX6 ZDHHC17 ZFHX4 ARHGAP28 MMP16 MUC17 PPIA NUP155 AGAP1 GLRA2 PIGQ SLC6A4 OTOL1 PARL DSCC1 FLT4 YLPM1 EBP EHD4 UGGT2 LSM7 KRT84 GTF2IRD1 A2M FBN2 UTS2R SUSD1 CDK8 MTM1 ATP8A2 EFCAB5 ANO2 EYS ZNF502 HR ARL4A OSBP MYO1H BAG4 MADD NCF2 SHANK1 NLGN3 KRT79 GP1BA LMOD1 RNF126 SACK1E CACNB2 MAPKAPK2 HTR4 FAM120C MTMR14 ARHGAP42 LHX6 NOS1 PABPC4L LTF CDC42BPA NAA30 BCLAF3 PANK4 TRIM36 NTF3 NTRK3 SHROOM2 PTGER4 RIF1 RSPO3 AIDA ZNF598 IRAK3 PPIP5K2 NECTIN2 ARHGEF40 ADCY9 SCFD1 OPHN1 NBEAL1 IPO4 HGSNAT ASTN1 ZFP36L1 WDFY2 HDLBP SSBP2 FEZ2 PCM1 VWF GLIPR1 TP53 PRKX FRAS1 PGC DPCD KLHL22 KIF1B DHX29 BPTF DLG3 DPY19L4 RB1 BIRC6 ITGAM FBLN7 PPP1R14C DLG5 FAM117A PHAX RBP4 ATP13A1 RFC2 CFAP47 NET1 IFNGR2 GZF1 ZSCAN18 SLIT2 CACNA1I UBN1 GLG1 MUC6 FREM3 SLC4A5 NCAM2 RUFY1 RABGGTA ZFP2 TTF2 SMOC2 ANKS3 PDE1B ATP9B LRATD2 PARP8 AKAP3 SUPT5H ZBTB39 CASP7 CDCA4 LRRC3 BRSK1 VSTM2A UBAC2 USP31 MROH2B CD48 LYST CEP89 ZNF711 KLF10 TDRD7 CHD5 EGFR KANK2 POTED POLR3A PKD1L1 TPRX1 SLC28A1 SMG1 MAP3K1 BBLN SRF CYP2A7 VIM PLXNB3 WNT11 TRABD ACOX3 GHRHR CLIC2 FAT4 RYR1 ZNF17 EPHA8 CNTN2 LAS1L CD33 IRAG2 KCNA5 STRN4 AVPR1B TUT4 TOPBP1 POLA1 ECE1 CLCN6 NHS DIPK1B CRHR2 SYNE1 OR8K1 TULP3 SALL3 TRMT2A FOXB2 GOLGA2 JADE3 CUX2 SLC25A12 PTBP3 PGLYRP3 CROCC
